Source: Rummagene, which extracts columns of genes from supplementary tables. Genes are given as human symbols even where the study used another organism, and not in the table's order.

Genes (14): BSN, FOXO3, IGF2BP1, IKZF4, LCORL, MEF2C, NSF, PCCB, PLEKHM1, PRKAG1, SLC39A8, SRPK2, STAG1, TET2
Column: 41398_2025_Article_3803.nxml-Table_1-Nearest_Gene

Genes (88): ABCB9, AFF3, ATP2A1, ATXN2L, BCL11A, BIRC6, BSN, CCDC134, CCDC136, CKB, COL11A1, CRHR1, CTNNB1, DAG1, DCC, DPP4, DRC7, EPHA3, ERBB3, ERLIN1, FAM120A, FAM76B, FOXO3, FOXP1, GATAD2B, GLT8D1, H1-0, HBEGF, IGF2BP1, IKZF4, IP6K2, ITIH1, KANSL1, KMT2D, L3MBTL2, LCORL, LRRC14, MAPT, MEF2C, MMS22L, MST1, MTMR2, NCK1, NEGR1, NEK4, NFIX, NICN1, NOL4L, NSF, NT5DC2, PBRM1, PCCB, PITPNM2, PLCL1, PLEKHM1, PPA2, PRKAG1, PRMT1, PSMC3, PTCH1, PUS7, RAB5B, RABEP2, RAPSN, RBL2, RBM6, RHOA, SEMA3F, SLC39A8, SLC4A10, SND1, SREBF2, SRPK2, STAB1, STAG1, STARD13, STIMATE, TCTA, TET2, TNRC6A, TRAIP, TSHZ3, TTC27, UQCC5, USP4, WNT3, WNT4, XRCC6
Column: 41398_2025_3803_MOESM2_ESM.xlsx-S9-Unnamed_16

Genes (61): AFF3, ATP2A1, ATXN2L, BCL11A, BIRC6, BSN, CKB, COL11A1, CRHR1, CTNNB1, DAG1, DCC, DPP4, EPHA3, ERBB3, ERLIN1, FAM120A, FAM76B, FOXO3, FOXP1, GATAD2B, H1-0, HBEGF, IKZF4, IP6K2, ITIH1, KANSL1, LAT, LCORL, LRRC14, MEF2C, MST1, MTMR2, NEGR1, NFIX, NICN1, NOL4L, NSF, NT5DC2, PITPNM2, PLCL1, PLEKHM1, PPA2, PRMT1, PSMC3, PTCH1, RBM6, RHOA, SEMA3F, SLC39A8, SND1, SRPK2, STAB1, TCTA, TET2, TNRC6A, TRAIP, UQCC5, USP4, WNT4, XRCC6
Column: 41398_2025_3803_MOESM2_ESM.xlsx-S11-Unnamed_7

Genes (29): ACP2, DUSP7, EIF3C, GLT8D1, GLYCTK, GNL3, GPR62, ITIH4, LAT, MADD, MTCH2, NEK4, NFATC2IP, NPIPB7, NPIPB9, NUPR1, POC1A, PPM1M, PSMC3, RAPSN, RFT1, RPS26, SEMA3G, SFMBT1, SH2B1, SULT1A1, SULT1A2, SUOX, TUFM
Column: 41398_2025_3803_MOESM2_ESM.xlsx-S12-Unnamed_3; 41398_2025_3803_MOESM2_ESM.xlsx-S12-Unnamed_8

Paper: PMC12805006
